Paper: PMC10621195 (part 1 of 2)
Gene lists read by software from the paper's tables and supplementary files (Rummagene). Names were converted to human gene symbols, whatever the organism studied; row order is not kept.

Column: 12864_2023_9703_MOESM11_ESM.xlsx-Overlapping_candidate_genes-Unnamed_1
Caption: of 12 genes were upregulated and those of 30 genes were downregulated (Supplementary Table **6**)  Additional file 11: Supplementary Table 6. Animal QTL database milk traits related to genes
Genes (42): AAK1, ABCA1, ABCC9, ANK1, ARL4A, CACUL1, CENPQ, DAB2, EPS8, ERC1, ERCC6L2, FYB1, GABBR1, HERC5, HSPA12A, IFIH1, IGF2, KHDRBS3, KIF19, KMT2D, LRP6, LTF, MAOB, MPP7, NCKAP5, NR4A1, PARD3, PGLYRP1, RAI14, RBM47, SERPINA1, SFXN4, SHROOM2, SLC8A1, SOX5, SPP1, TG, TGM2, TMCC3, TMTC1, TNFSF10, TRIM56

Column: 12864_2023_9703_MOESM11_ESM.xlsx-Overlapping_candidate_genes-Unnamed_4
Caption: of 12 genes were upregulated and those of 30 genes were downregulated (Supplementary Table **6**)  Additional file 11: Supplementary Table 6. Animal QTL database milk traits related to genes
Genes (15): BAG2, CACNA2D1, CDC42BPA, DAPK2, EMP1, GRB10, HSPA12A, LTF, MFGE8, NLRP9, NR4A1, PARM1, PGLYRP1, PITRM1, SRC

Column: 12864_2023_9703_MOESM11_ESM.xlsx-Genes_list-Cattle_milk_yield
Caption: of 12 genes were upregulated and those of 30 genes were downregulated (Supplementary Table **6**)  Additional file 11: Supplementary Table 6. Animal QTL database milk traits related to genes
Genes (390): ABCA1, ABCA7, ABCG2, ACACB, ACAT2, ACO2, ADAMTS12, ADCY3, ADGRB1, ADGRL3, AFF2, AGBL4, AGO2, ALDH5A1, ALKBH2, ANKRD17, ANKRD52, ANO6, APP, ARFGEF1, ARFGEF3, ARHGAP22, ARHGAP26, ARHGAP35, ARHGAP39, ARHGAP6, ARID5B, ARL4A, ARRB1, ARSG, ASB5, ATF3, ATF7, ATP1A1, ATP1B2, ATP5MC2, AURKA, AVP, BAG2, BAIAP2, BCAR3, BCAT1, BCO2, BEST3, BICRAL, BMAL1, BMPR1A, BRINP3, BTN1A1, BYSL, C4A, C6, C7, CACNA1D, CACNA2D1, CACNG5, CAST, CATSPERQ, CBX6, CCDC18, CCL2, CCL28, CCNB1, CCND3, CD14, CD4, CDH4, CDH6, CDKAL1, CDKN1A, CENPC, CENPE, CEP63, CLIC5, CLU, CNNM2, CNPY3, COL22A1, COL24A1, COL4A4, CORO1C, CPSF1, CRACR2A, CSAD, CSGALNACT1, CSN1S1, CSN2, CSN3, CTNNA3, CXCL8, CXCR1, CYP27A1, CYP7B1, DAB2, DACH1, DCK, DCUN1D1, DDIT3, DENND3, DGAT1, DGKG, DNAJC21, DNAJC5, DOCK5, DPP10, DPYD, DZIP3, EBF1, EEF1D, EFNA1, EGFLAM, ELOVL6, EMB, EPHA5, EPPK1, EPS8, ERBB2, ERC1, ERC2, FABP4, FADS2, FAM135B, FAM13A, FASN, FBLN5, FBXL6, FBXO11, FCHSD2, FGF2, FHIT, FOXA3, FOXF2, FRS2, GABARAPL1, GALNT8, GC, GCM1, GFRA2, GH1, GHR, GML, GNAS, GPM6B, GPR20, GRID2, GUCA1A, GUCY2C, GYS2, HCN1, HIVEP3, HOXC8, HSD17B7, HSF1, HSPA8, IDH1, IFIH1, IGF1, IGF1R, IGF2, IGFBP2, IGFBP7, IL12RB2, IL2, IL20RA, INSIG1, IQANK1, IQSEC3, IREB2, IRF9, ITGA1, ITGB1BP1, ITPR2, KCNA6, KCNIP4, KCNK9, KCNT1, KHDRBS3, KIF19, KMT2D, LALBA, LAMA3, LAMA5, LEP, LETM1, LGMN, LIN7A, LIPA, LIPT2, LPIN1, LRBA, LRP1, LRRC8D, LTF, LY6E, MAF1, MAGI1, MAML2, MAML3, MAP1B, MAP4K4, MAPK15, MBP, MGP, MOCS1, MOXD1, MPP7, MROH1, MRPL32, MRTFA, MTG2, MTMR12, MTMR3, MYBPC1, MYH10, NCF4, NCKAP1L, NCKAP5, NCOA1, NCSTN, NDUFA9, NDUFS4, NELL2, NGFR, NIPBL, NLRP9, NNT, NOD2, NPFFR2, NPY, NR4A1, NRG3, NRSN2, NSD2, NT5DC3, NUCB2, OSBPL2, OXCT1, PAEP, PAIP1, PAK5, PALLD, PARM1, PARP12, PARP8, PCDHA13, PCED1B, PCIF1, PDE1B, PDE9A, PEA15, PEX2, PGLYRP1, PHF20, PHKA2, PIBF1, PIGN, PKD2, PKHD1, PKIA, PLCB1, PLEC, PLXNC1, POFUT3, PPARGC1A, PPM1H, PPME1, PPP1R16A, PPP2R2B, PRKDC, PRL, PRLR, PRMT8, PRNP, PRPF6, PRPH, PRRX2, PTBP2, PTK2, PTPRO, PTPRR, PUS7L, RAB3IP, RAI14, RASAL1, RASSF6, RBBP8NL, RBM47, RETREG1, RETSAT, RHPN1, RICTOR, RNF10, ROBO1, RPAP3, RPL23A, RUFY3, RUNX2, SAA2, SCD, SCRIB, SCRT1, SEC23IP, SEC24D, SECISBP2, SELE, SELL, SELP, SERPINA5, SERPINB5, SESN2, SHROOM2, SHROOM3, SLC17A9, SLC22A7, SLC24A2, SLC25A21, SLC27A1, SLC38A1, SLC45A4, SLC4A4, SLC51A, SLC52A2, SLC6A13, SLC8A1, SLC8B1, SOWAHB, SPAG1, SPATS2, SPIDR, SPOCK1, SPP1, SRC, SREBF1, SSBP2, STAT1, STAT5A, STAT5B, STMN2, SUCLG2, SUPT3H, TAF4, TANC2, TANK, TBC1D9, TBCD, TCF7L2, TDRD1, TG, TGM2, THRSP, THSD7B, TLR4, TMCC3, TMPRSS11F, TNKS, TOM1L1, TPD52L2, TPH1, TRAF3IP2, TRAPPC9, TSNARE1, TSPAN11, TTC33, TULP3, TXNDC5, UBOX5, UGDH, UGT1A6, UGT2A1, UGT2B10, UHRF2, USP24, VANGL1, VPS13B, VPS28, WDR17, WNT10B, YTHDF3, ZBP1, ZBTB46, ZBTB7A, ZC3H3, ZFAND3, ZFHX4, ZFTRAF1, ZKSCAN8, ZNF16, ZNF335, ZNF45, ZNF696

Column: 12864_2023_9703_MOESM11_ESM.xlsx-Genes_list-Cattle__fat_percentage
Caption: of 12 genes were upregulated and those of 30 genes were downregulated (Supplementary Table **6**)  Additional file 11: Supplementary Table 6. Animal QTL database milk traits related to genes
Genes (373): A2ML1, AAK1, AASDHPPT, ABCC9, ABCG2, ABHD2, ACACB, ACO2, ACOXL, ADAM2, ADAMTS12, ADGRB1, AGO2, ALDH5A1, ANKRD17, ANTXR1, APBA1, APBB2, APLF, ARHGAP25, ARHGAP26, ARHGAP39, ARHGEF9, ARID5B, ARPIN, ARRB1, ASB5, ATP1B2, AURKA, AURKB, BAIAP2, BCAT1, BCL2L14, BRINP3, BTN1A1, BYSL, C1R, C4A, C6, C7, CACHD1, CACNG5, CADPS2, CAPN14, CCDC141, CCDC57, CCDC69, CCDC91, CCL28, CCN4, CCNB1, CCND3, CD2, CD4, CD9, CDC42BPA, CDH2, CDKN1A, CERS6, CHRM3, CLEC2B, CLU, CNTN5, COL22A1, COL4A4, COL4A6, COL6A1, CPA5, CPQ, CPSF1, CRACR2A, CREBL2, CSAD, CSGALNACT1, CSMD2, CSN1S1, CSN2, CSTF3, CTNNA3, CUL3, CYP27A1, DAB2, DACH1, DCUN1D1, DDIT3, DENND3, DERA, DGAT1, DGKG, DHX32, DIP2C, DOCK1, DOCK5, DOK6, DPP10, EBF1, EEF1D, EFNA1, EFR3A, EGF, EGFLAM, ELOVL6, EMB, EMP1, ENTHD1, EPB41L2, EPHA6, EPPK1, EPS8, ERBB2, ERCC6L2, ETS2, ETV6, EXT1, FA2H, FABP4, FADS2, FAM135B, FAM13A, FASN, FBLN5, FHIT, FRMD5, FYB1, GABARAPL1, GARIN2, GBA1, GDNF, GH1, GHR, GINS4, GLI4, GML, GNAS, GPAT4, GPIHBP1, GPR20, GRHL2, GRHL3, GRIA4, GRIN2B, GSDMD, GSG1, GSK3A, GUCY2C, HCN1, HERC5, HERC6, HPCAL1, HPSE2, HSD17B3, HSF1, HSPA8, IDH1, IFIH1, IGF1, IGF1R, IGF2, IGFBP2, IGFBP7, IL1RAPL2, IQANK1, IRF9, ITGB1BP1, ITPK1, ITPR2, ITSN2, KCNIP4, KCNK9, KCNQ3, KDM4C, KDM6A, KHDRBS2, KHDRBS3, KLHL41, KMT2A, KSR2, LALBA, LAP3, LEP, LGMN, LIPA, LPIN1, LPL, LRP6, LTF, LY6D, LY6E, LY6H, MAF1, MAML3, MAN1A2, MANSC1, MAOB, MAP4K4, MAPK15, MATN2, MBNL3, MCM8, MFGE8, MGP, MGST1, MND1, MOCS1, MROH1, MRPL32, MRPS30, MS4A8, MSN, MTMR12, MTMR3, MYO16, NALCN, NAPRT, NBAS, NCKAP5, NCSTN, NFAM1, NFIB, NFIX, NGFR, NHSL1, NIPBL, NNT, NPC1, NPR3, NR4A1, NRG3, NRSN2, NT5DC3, NT5E, NUCB2, NUP98, OCIAD2, OCLN, OLFM4, OLR1, OPLAH, OSMR, OXCT1, P4HA3, PAEP, PAH, PARD3, PARP12, PARP8, PCBD1, PCDHA13, PCIF1, PDE1B, PDE4D, PDGFRB, PEA15, PHF2, PHF20, PHF20L1, PIK3C2G, PKD2, PLBD1, PLCE1, PLCXD3, PLEC, PLEK, PLEKHA5, POFUT3, PPARGC1A, PPP1R16A, PRKDC, PRL, PRLR, PRNP, PRRX2, PTK2, PTPRO, PTRH1, PYCR3, RAB4A, RAI1, RAI14, RASGRP3, RERG, RETREG1, RFX4, RGS22, RHPN1, RICTOR, RNF157, RNF19A, RPL23A, RUNX2, SAA2, SACK1H, SART3, SCARB1, SCRIB, SCRN1, SDC2, SDR16C5, SEC24D, SEC63, SERPINA1, SERPINB5, SESN2, SHANK2, SLC10A7, SLC15A5, SLC1A3, SLC25A12, SLC35F6, SLC45A4, SLC8A1, SLC8A3, SLCO1A2, SLCO1B3, SLIT3, SMCO3, SOX5, SPATA3, SPEF2, SPOCK1, SPP1, SREBF2, ST3GAL1, ST8SIA1, STAT1, STAT5A, SUN2, SUPT3H, SWT1, SYN3, SYT3, SYTL5, TBC1D1, TBC1D9, TBCD, TDRKH, TENM2, TG, TGM2, TLR4, TMC5, TNFSF10, TPCN1, TRAPPC9, TRIM68, TSHB, TSNARE1, TSPAN32, TTC33, UGDH, UGT1A6, VIPR2, VPS13B, VPS28, WDPCP, WDR17, WWC3, ZBP1, ZBTB39, ZC3H3, ZDHHC17, ZFAT, ZFTRAF1, ZKSCAN8, ZMYND11, ZNF16, ZNF335, ZNF34, ZNF407, ZNF45, ZNF484, ZNF592, ZNF696

Column: 12864_2023_9703_MOESM11_ESM.xlsx-Genes_list-Cattle__fat_yield
Caption: of 12 genes were upregulated and those of 30 genes were downregulated (Supplementary Table **6**)  Additional file 11: Supplementary Table 6. Animal QTL database milk traits related to genes
Genes (427): A2ML1, AAAS, AASDHPPT, ABCA1, ABCC9, ABCG2, ABTB2, ACACB, ACAT2, ACOXL, ACSBG2, ADAM2, ADCY3, ADGRB1, AFF2, AGO2, ALDH5A1, AMN1, ANK1, ANKRD17, ANKRD44, ANO2, ANO3, ANXA9, APBB2, APLF, APP, ARAP1, ARHGAP22, ARHGAP26, ARHGAP6, ARHGEF12, ARHGEF28, ARHGEF9, ARMC1, ARPIN, ARRB1, ARSG, ASB5, ASCL1, ATF3, ATF7, ATP5MC2, AURKA, B4GALNT3, BAG2, BBOX1, BCL2L14, BEST3, BIN2, BMAL1, BTRC, C2CD3, C2CD5, CACNA1C, CACNG5, CACUL1, CADPS2, CAPRIN1, CAST, CBX6, CCDC57, CCDC69, CCDC91, CD14, CDCA2, CDKN1A, CENPC, CENPE, CERS5, CERS6, CHRM3, CHST11, CHUK, CKAP4, CLEC4A, CLU, CNNM2, CNOT1, CNST, CNTN5, COL1A2, COL22A1, COL4A4, COL4A6, COX15, CPA5, CPSF1, CPSF3, CRACR2A, CRTAC1, CSAD, CSGALNACT1, CSN1S1, CSN2, CSN3, CSTF3, CTNNA2, CTNNA3, CUL2, CUL3, CXCL8, CXCR1, CYP21A2, DACH1, DCDC1, DCHS1, DCUN1D1, DDIT3, DENND3, DERA, DGAT1, DHX32, DIS3L2, DNAI7, DNAJC24, DNMBP, DOCK1, DOCK5, DTNB, EBF1, EEF1D, EGF, EIF2B3, EMP1, ENTHD1, EP400, EPB41L2, EPPK1, EPS8, ERBB2, ERC1, EXOC4, EXT1, FA2H, FADS2, FAM135B, FAM168A, FASN, FBF1, FBLN5, FER1L5, FGD4, FGF2, FHIT, FRMD5, FTO, GABARAPL1, GASK1B, GBF1, GC, GH1, GHR, GHRL, GLT8D2, GML, GPAT4, GPM6B, GPR20, GRIA4, GRIK2, GRIN2B, GSK3A, GUCY2C, HERC6, HHAT, HOXC8, HPCAL1, HPSE2, HSF1, HSPA8, IDH1, IGF1, IGF1R, IGF2, IGFBP7, IL1RAPL2, IL2RB, IQANK1, IQSEC3, IRF9, ITGA1, ITGB1BP1, ITPK1, ITPR2, KAZN, KCNIP4, KCNK9, KCNQ3, KCNT1, KCTD16, KDM3B, KDM4C, KHDRBS2, KLHL1, KMT2A, KRT75, KSR2, LAMA4, LAP3, LDLRAD3, LEP, LGI1, LIN7A, LIPA, LIPT2, LMNTD1, LOXL2, LPIN1, LPL, LTF, LY6E, MACROD2, MAF1, MAML3, MAOB, MAP6, MAPK15, MBNL3, MCM8, MED28, METTL15, MGP, MGST1, MOCS1, MPPED2, MROH1, MSN, MSTN, MTMR3, MTSS1, MYBPC1, NALCN, NAT10, NBAS, NCKAP1L, NCOA1, NCSTN, NDP, NDRG4, NELL2, NFAM1, NFX1, NGFR, NHSL1, NINJ2, NOD2, NOS1AP, NPC1, NR1H3, NR4A1, NRG3, NRSN2, NSD2, NT5DC3, NT5E, NUCB2, OPLAH, PAH, PAK5, PALLD, PARD3, PARM1, PCBD1, PCDHA13, PCED1B, PCIF1, PDE1B, PDE4B, PDE4D, PDE9A, PDGFRB, PEA15, PHEX, PHF2, PHF20, PHKA2, PIGN, PIK3C2G, PITRM1, PKD2L1, PKHD1, PLCB1, PLEC, PLEKHA5, PLXNC1, PMP22, POFUT3, POLD3, POLR3B, PPARGC1A, PPFIBP1, PPM1H, PPME1, PPP1R16A, PPP2R2B, PRICKLE1, PRLR, PRMT8, PRNP, PRRX2, PTBP2, PTK2, PTPN11, PTPRO, PTPRR, PUS7L, RASAL1, RASSF8, RBM47, RBMS3, RCAN2, RERG, RETREG1, RETSAT, RFX4, RHPN1, RIC8B, RNF10, RNF157, ROBO1, ROCK2, RPL23A, RUNX3, SAA2, SART3, SAXO6, SCRIB, SCRN1, SEC22A, SEC23IP, SEC24D, SEC63, SECISBP2, SERPINA1, SERPINA5, SERPINB5, SESN2, SFXN4, SH3PXD2A, SHANK2, SHROOM2, SHROOM3, SLC10A7, SLC15A5, SLC16A7, SLC22A7, SLC24A4, SLC25A12, SLC25A21, SLC25A28, SLC45A4, SLC4A4, SLC6A13, SLC6A9, SLC8A1, SLCO1A2, SLCO1C1, SLIT3, SLK, SMYD1, SORCS3, SOWAHB, SPATA3, SPATC1, SPOCK1, SPP1, SRC, SREBF2, ST3GAL1, ST8SIA1, STIM1, STK3, SUCLG2, SUFU, SUN2, SUPT3H, SYN3, SYT3, SYTL5, TACC2, TANK, TBC1D12, TBC1D9, TBCD, TBX5, TCF7L2, TENM2, TF, TFCP2, THRSP, TM6SF2, TMC5, TMCC3, TMTC1, TNFSF10, TNK2, TRAF3IP2, TRAPPC9, TRIM3, TRPS1, TSNARE1, TTC27, UBE2E2, UBE2R2, UBOX5, UGT1A6, UGT2A1, UHRF2, USP24, VPS28, VSTM1, VWA8, WDR17, WWC3, ZBP1, ZBTB16, ZBTB39, ZC3H3, ZFTRAF1, ZKSCAN8, ZNF16, ZNF335, ZNF404, ZNF407, ZNF45, ZNF696

Column: 12864_2023_9703_MOESM11_ESM.xlsx-Genes_list-Cattle__protein_percentage
Caption: of 12 genes were upregulated and those of 30 genes were downregulated (Supplementary Table **6**)  Additional file 11: Supplementary Table 6. Animal QTL database milk traits related to genes
Genes (415): ABCG2, ABHD2, ACACB, ACO2, ACOXL, ACSBG2, ADAM15, ADAM2, ADAMTS12, ADAMTS17, ADAMTS6, ADARB2, ADGRB1, AGO2, ALDH5A1, ANGPT1, ANKRD17, APBA1, APBB2, APH1B, APOA4, ARHGAP22, ARHGAP26, ARHGAP39, ARHGAP6, ARHGEF2, ARHGEF9, ARID5B, ARPIN, ARSG, ART3, ASB5, ATF3, ATP1A3, ATP1B2, AURKA, AZIN1, BAALC, BAIAP2, BCAT1, BCL2L12, BCO2, BICRAL, BMAL1, BRINP3, BSND, BYSL, C4A, C6, C7, CACHD1, CACNG2, CACNG5, CADPS2, CC2D1A, CCDC141, CCDC91, CCL2, CCL28, CCND3, CD101, CD160, CDH4, CDH6, CDKN1A, CDS2, CENPC, CENPQ, CHN2, CHRM3, CLIC5, CNTN5, COA1, COL22A1, COL4A4, COL4A6, COL6A1, CPA5, CPQ, CPSF1, CPSF3, CSAD, CSGALNACT1, CSN1S1, CSN2, CSN3, CTCFL, CTNNA3, CUL3, CXCL10, CXCL8, CYP27A1, DAB2, DACH1, DAPK2, DCK, DCST2, DCUN1D1, DDIT3, DENND3, DENND4B, DGAT1, DGKG, DHX32, DIDO1, DNAJC5, DOCK1, DOCK5, DOK6, DPY19L4, DPYS, EEF1D, EFNA1, EGF, EGFLAM, EIF2B3, EMB, ENTHD1, EPB41L2, EPHA5, EPHB1, EPPK1, EPS8, ERBB2, ETS2, EXT1, FA2H, FABP4, FADS2, FAM135B, FAM13A, FASN, FBLN5, FBXO43, FCER1G, FCSK, FHIT, FNDC3B, FRMD5, FRMD6, FRYL, FUT1, FYB1, GABARAPL1, GBA1, GDNF, GH1, GHR, GML, GNAS, GON4L, GOSR2, GPR20, GRAMD4, GRHL2, GRIA3, GSK3A, GUCA1A, HCN1, HERC6, HFM1, HHAT, HIF1A, HPSE2, HSD17B14, HSPA8, IDH1, IFIH1, IGF1, IGF1R, IGF2, IGFBP2, IGFBP7, IL1RAPL2, IL7, INTS8, IQANK1, IRF9, ITGA1, ITGB1BP1, ITPK1, KCNK9, KDM4C, KDM6A, KHDRBS2, KHDRBS3, KMT2A, KSR2, LAMA5, LAP3, LAPTM4B, LARP4B, LEP, LGMN, LIPA, LPIN1, LPL, LRP12, LTF, LY6D, LY6E, MACROD2, MAF1, MAGEA11, MAML3, MAOB, MAP4K4, MAPK15, MATN2, MBNL3, MCUB, MDGA1, MED28, MEF2C, MEIS1, MFGE8, MGP, MGST1, MOCS1, MROH1, MRPL32, MRPS28, MRPS30, MS4A8, MTG2, MTMR12, MTMR3, MTRR, MYH10, MYT1, NALCN, NBAS, NCALD, NCF4, NCSTN, NDUFAF1, NDUFS4, NFAM1, NFIX, NHSL1, NIPBL, NLK, NNT, NOTCH2, NPC1, NR4A1, NRCAM, NRG3, NRSN2, NT5DC3, NUCB2, OLR1, OSBPL2, OSMR, OXCT1, PAEP, PARD3, PARM1, PARP12, PARP8, PCBD1, PCIF1, PDE1B, PDE4D, PDGFRB, PEA15, PELO, PHF2, PICALM, PKD2, PLCXD3, PLEC, PMP22, POFUT3, POP1, POU1F1, PPARGC1A, PPP1R14C, PPP1R16A, PPP2R2B, PRLR, PRNP, PRPF6, PTK2, PTPRO, RAC2, RAD51, RAI14, RASGRF1, RASGRP3, RBBP8NL, REG4, RETREG1, RETSAT, RGS22, RHPN1, RICTOR, RIMS2, RMND5B, RNF115, RNF157, RNF19A, ROR1, RPAP3, RPL23A, RRM2B, RTF1, RUFY3, RUNX2, SART3, SCARB1, SCD, SCRIB, SCRN1, SDAD1, SDC2, SEC22A, SEC24D, SEC63, SECISBP2, SEMA5A, SERPINB5, SESN2, SFXN4, SHANK2, SHLD1, SHROOM3, SIRPB1, SLC10A7, SLC17A9, SLC1A3, SLC22A6, SLC25A12, SLC38A3, SLC45A4, SLC4A4, SLC8A1, SLCO1A2, SLIT2, SNX13, SOWAHB, SPAG1, SPEF2, SPOCK1, SPP1, SRC, SREBF2, STAT1, STAT5A, STK3, STK35, SUN2, SUPT3H, SYBU, SYCP1, SYN3, SYT11, SYT3, SYTL5, TAF4, TAFA4, TBC1D1, TBC1D12, TBC1D22A, TBC1D9, TCF20, TCF7L2, TDRKH, TENM2, TGM2, TGM7, TLR4, TMC5, TMEM63B, TPCN1, TPD52L2, TRABD2B, TRAPPC9, TRERF1, TRHR, TSC1, TSNARE1, TSPAN32, TTC33, UBE2E2, UBR5, UGDH, UGT1A6, UGT2A1, UGT2B10, USP3, VANGL1, VIT, VPS13B, VPS28, VWA8, WDR17, WDR37, WDR70, WDR74, WWC3, ZBP1, ZBTB46, ZC3H3, ZFPM2, ZFTRAF1, ZKSCAN8, ZMYND11, ZNF16, ZNF215, ZNF335, ZNF407, ZNF45, ZNF592, ZNF696

Column: 12864_2023_9703_MOESM11_ESM.xlsx-Genes_list-Cattle__protein_yield
Caption: of 12 genes were upregulated and those of 30 genes were downregulated (Supplementary Table **6**)  Additional file 11: Supplementary Table 6. Animal QTL database milk traits related to genes
Genes (417): AAAS, ABCC9, ABCG2, ACACB, ACO2, ADAM12, ADAM2, ADGRB1, ADGRL2, ADGRL3, AFF2, AGBL4, AGO2, ALDH5A1, ALKBH2, ANK1, ANKRD17, ANKRD44, ANKRD54, ANO6, APBB2, APLF, APP, ARF3, ARHGAP22, ARHGAP26, ARHGAP39, ARHGAP6, ARHGEF12, ARHGEF28, ARID5B, ARSG, ASB5, ATF3, ATF6B, ATF7, ATP5MC2, ATP6V0A4, AURKA, AURKB, AVP, B4GALNT3, BAG2, BCAR3, BCAT1, BEST3, BICRAL, BMAL1, BOP1, CA8, CACNA2D3, CACNG5, CACUL1, CADPS2, CARMIL1, CAST, CBX6, CCDC18, CCDC69, CCDC91, CCL2, CCNB1, CCND3, CD14, CD27, CD4, CDH4, CDKAL1, CDKN1A, CENPE, CHRM3, CLCA2, CNNM2, CNTN1, CNTN5, COL22A1, COL24A1, COL4A4, COL4A6, CPA5, CPNE5, CRACR2A, CSAD, CSGALNACT1, CSN1S1, CSN2, CSN3, CSNK1A1, CTBP2, CTNNA3, CUL3, CXCL8, CXCR1, CYP21A2, CYP27A1, CYP7B1, DACH1, DCK, DCUN1D1, DDIT3, DGAT1, DHX32, DIS3L2, DNAJC12, DOCK1, DOCK5, DOK6, DPP10, DPYD, DTNB, DZIP3, EBF1, EEF1D, EGF, EIF2B3, EMX2, ENO4, ENTHD1, EPB41L2, EPPK1, ERBB2, ERC1, ERC2, ETV1, EXOC4, EXT1, FA2H, FABP4, FADS2, FAM135B, FANK1, FASN, FBLN5, FHIT, FNDC3B, FOXA3, FRMD5, FRS2, FST, GABARAPL1, GABBR1, GABBR2, GALNT8, GC, GCNT3, GFRA2, GH1, GHR, GML, GNAS, GPM6B, GPR20, GRB10, GRIN3A, GRK5, GSK3A, GSTA3, GYS2, HCN1, HERC6, HHAT, HMGA2, HOXC8, HPCAL1, HPSE2, HSD17B7, HSPA12A, HSPA8, IDH1, IFIH1, IGF1, IGF1R, IGF2, IL12RB2, IL1RAPL2, IQANK1, IQSEC3, IRF9, ITGA1, ITGB1BP1, ITPK1, KCNA6, KCNIP4, KCNK9, KCNT1, KDM4C, KHDRBS3, KMT2A, KSR2, LALBA, LAP3, LARP4B, LEP, LETM1, LIN7A, LIPT2, LPIN1, LRRC8D, LTF, LY6E, MACROD2, MAF1, MAGI1, MAML3, MAOB, MAPK15, MBNL3, MCM8, MED28, MEGF6, MICALL1, MOCS1, MOXD1, MROH1, MRPS27, MRPS28, MSH5, MSTN, MTF2, MTMR3, MYBPC1, NALCN, NARS2, NBAS, NCKAP1L, NCKAP5, NCR3, NCSTN, NDRG4, NDUFA9, NELL2, NFAM1, NFKBIL1, NGFR, NHSL1, NINJ2, NLK, NLRP9, NOD2, NOTCH4, NPC1, NPFFR2, NR4A1, NRG3, NRSN2, NRXN3, NSD2, NT5DC3, NT5E, NTM, NUCB2, OR12D2, PAEP, PAK5, PALLD, PALMD, PARM1, PARP12, PCBD1, PCDHA13, PCED1B, PCIF1, PDE1B, PDE4D, PDE7B, PDE9A, PDGFRB, PEA15, PHF2, PHF20, PHKA2, PIBF1, PIGN, PITRM1, PKHD1, PLA2G6, PLCB1, PLCE1, PLEC, PLPPR5, PLXNC1, PMM2, POFUT3, POLD1, POU6F2, PPARGC1A, PPM1H, PPP1R16A, PPP2R2B, PREX1, PRKDC, PRLR, PRMT8, PRNP, PROP1, PRRX2, PSMD1, PTBP2, PTK2, PTPRR, PTPRU, PUS7L, RAB3IP, RASGRP3, RASSF9, RBM47, RETREG1, RETSAT, RGS22, RHPN1, RNF10, ROBO1, ROCK2, RPL23A, RUFY3, RUNX2, SAA2, SCD, SCRIB, SCRN1, SEC22A, SEC23IP, SEC24D, SEC63, SECISBP2, SEL1L, SERPINA1, SERPINA5, SERPINB5, SESN2, SFXN4, SH2D2A, SHANK2, SHROOM2, SLC10A7, SLC22A7, SLC24A4, SLC25A21, SLC2A13, SLC36A2, SLC38A1, SLC45A4, SLC4A4, SLC6A13, SLC8A1, SLC9A9, SLCO1A2, SLIT3, SMYD1, SMYD3, SOWAHB, SP140L, SPATS2, SPIDR, SPOCK1, SPSB1, SRC, SREBF2, STAT1, STAT5A, STAT5B, STIM1, STK3, SUCLG2, SUPT3H, SYN3, SYT3, TANK, TBC1D12, TBC1D9, TBCD, TCF19, TCF20, TCF7L2, TENM2, TGM2, THRSP, TMC5, TMCC3, TMPRSS11F, TNFSF10, TNIK, TNS3, TPH1, TRAF3IP2, TRAPPC9, TRIM31, TRIM56, TSNARE1, TSPAN11, TULP3, UBE2E2, UBE3A, UBOX5, UBR5, UGT2A1, UHRF2, UMPS, USP24, VPS28, VPS35, VWA8, WDR17, WDR62, WWC3, ZBP1, ZC3H3, ZFAND3, ZFP57, ZFTRAF1, ZKSCAN4, ZKSCAN8, ZNF16, ZNF335, ZNF407, ZNF45, ZNF696

Column: 12864_2023_9703_MOESM11_ESM.xlsx-Genes_list-Sheep_milk_yield
Caption: of 12 genes were upregulated and those of 30 genes were downregulated (Supplementary Table **6**)  Additional file 11: Supplementary Table 6. Animal QTL database milk traits related to genes
Genes (336): ABCA1, ABCA7, ABCG2, ACACB, ACAT2, ACO2, ADAMTS12, ADGRB1, ADGRL3, AFF2, AGBL4, AGO2, ANKRD17, ANKRD52, ANO6, APP, ARFGEF1, ARFGEF3, ARHGAP35, ARHGAP39, ARID5B, ARL4A, ARRB1, ATF3, ATF7, ATP1A1, ATP1B2, ATP5MC2, AVP, BAIAP2, BCAR3, BCAT1, BCO2, BEST3, BICRAL, BMAL1, BMPR1A, BRINP3, BTN1A1, BYSL, C4A, C6, C7, CACNA1D, CACNA2D1, CAST, CATSPERQ, CBX6, CCDC18, CCL2, CCL28, CCNB1, CCND3, CD14, CD4, CDH4, CDH6, CDKAL1, CDKN1A, CENPC, CENPE, CEP63, CLIC5, CLU, CNNM2, CNPY3, COL22A1, COL24A1, CORO1C, CPSF1, CRACR2A, CSAD, CSN1S1, CSN2, CSN3, CXCL8, CXCR1, CYP27A1, CYP7B1, DAB2, DCK, DDIT3, DENND3, DGAT1, DGKG, DNAJC21, DNAJC5, DOCK5, DPP10, DPYD, DZIP3, EEF1D, EFNA1, EGFLAM, ELOVL6, EMB, EPHA5, EPPK1, EPS8, ERBB2, ERC1, ERC2, FABP4, FADS2, FAM135B, FAM13A, FASN, FBLN5, FBXL6, FBXO11, FCHSD2, FGF2, FHIT, FOXA3, FOXF2, FRS2, GABARAPL1, GALNT8, GC, GCM1, GFRA2, GH1, GHR, GML, GNAS, GPR20, GRID2, GUCA1A, GUCY2C, GYS2, HCN1, HIVEP3, HOXC8, HSD17B7, HSF1, HSPA8, IDH1, IFIH1, IGF1, IGF1R, IGF2, IGFBP2, IGFBP7, IL12RB2, IL2, IL20RA, INSIG1, IQANK1, IQSEC3, IREB2, IRF9, ITGA1, ITGB1BP1, ITPR2, KCNA6, KCNIP4, KCNK9, KHDRBS3, KIF19, KMT2D, LALBA, LAMA3, LAMA5, LEP, LGMN, LIPA, LPIN1, LRBA, LRP1, LRRC8D, LTF, LY6E, MAF1, MAML2, MAP1B, MAP4K4, MAPK15, MBP, MGP, MOCS1, MOXD1, MPP7, MROH1, MRPL32, MRTFA, MTG2, MTMR12, MTMR3, MYBPC1, MYH10, NCF4, NCKAP1L, NCKAP5, NDUFA9, NDUFS4, NELL2, NGFR, NIPBL, NLRP9, NNT, NOD2, NPFFR2, NPY, NR4A1, NT5DC3, NUCB2, OSBPL2, OXCT1, PAEP, PAIP1, PAK5, PALLD, PARM1, PARP12, PARP8, PCDHA13, PCED1B, PDE1B, PDE9A, PEX2, PGLYRP1, PIGN, PKD2, PKHD1, PKIA, PLCB1, PLEC, PLXNC1, PPARGC1A, PPM1H, PPME1, PPP1R16A, PPP2R2B, PRKDC, PRL, PRLR, PRMT8, PRNP, PRPF6, PRPH, PTK2, PTPRO, PTPRR, PUS7L, RAB3IP, RAI14, RASAL1, RASSF6, RBBP8NL, RETREG1, RETSAT, RHPN1, RICTOR, ROBO1, RPAP3, RPL23A, RUFY3, RUNX2, SAA2, SCD, SCRIB, SCRT1, SELE, SELL, SELP, SERPINA5, SESN2, SHROOM3, SLC17A9, SLC22A7, SLC24A2, SLC25A21, SLC27A1, SLC38A1, SLC45A4, SLC4A4, SLC51A, SLC52A2, SLC6A13, SLC8A1, SLC8B1, SOWAHB, SPAG1, SPATS2, SPIDR, SPOCK1, SPP1, SRC, SREBF1, SSBP2, STAT1, STAT5A, STAT5B, STMN2, SUPT3H, TAF4, TANC2, TBCD, TCF7L2, TDRD1, TG, TGM2, THRSP, THSD7B, TLR4, TMCC3, TMPRSS11F, TNKS, TOM1L1, TPD52L2, TPH1, TRAPPC9, TSNARE1, TSPAN11, TTC33, TULP3, TXNDC5, UGDH, UGT1A6, UGT2A1, UGT2B10, USP24, VANGL1, VPS13B, VPS28, WNT10B, YTHDF3, ZBTB46, ZBTB7A, ZC3H3, ZFAND3, ZFHX4, ZFTRAF1, ZKSCAN8, ZNF16, ZNF696

Column: 12864_2023_9703_MOESM11_ESM.xlsx-Genes_list-Sheep__fat_percentage
Caption: of 12 genes were upregulated and those of 30 genes were downregulated (Supplementary Table **6**)  Additional file 11: Supplementary Table 6. Animal QTL database milk traits related to genes
Genes (265): A2ML1, AASDHPPT, ABCC9, ABCG2, ACACB, ACO2, ADAMTS12, ADGRB1, AGO2, ANKRD17, APBA1, APBB2, ARHGAP39, ARID5B, ARRB1, ATP1B2, AURKB, BAIAP2, BCAT1, BCL2L14, BRINP3, BTN1A1, BYSL, C1R, C4A, C6, C7, CACHD1, CCDC57, CCDC91, CCL28, CCN4, CCNB1, CCND3, CD2, CD4, CDC42BPA, CDH2, CDKN1A, CLEC2B, CLU, CNTN5, COL22A1, CPQ, CPSF1, CRACR2A, CREBL2, CSAD, CSN1S1, CSN2, CSTF3, CYP27A1, DAB2, DDIT3, DENND3, DERA, DGAT1, DGKG, DOCK5, DPP10, EEF1D, EFNA1, EFR3A, EGFLAM, ELOVL6, EMB, EMP1, EPHA6, EPPK1, EPS8, ERBB2, ERCC6L2, ETS2, ETV6, FABP4, FADS2, FAM135B, FAM13A, FASN, FBLN5, FHIT, FYB1, GABARAPL1, GBA1, GDNF, GH1, GHR, GINS4, GML, GNAS, GPAT4, GPIHBP1, GPR20, GRHL2, GRHL3, GRIA4, GRIN2B, GSG1, GUCY2C, HCN1, HERC5, HERC6, HPSE2, HSD17B3, HSF1, HSPA8, IDH1, IFIH1, IGF1, IGF1R, IGF2, IGFBP2, IGFBP7, IL1RAPL2, IQANK1, IRF9, ITGB1BP1, ITPR2, KCNIP4, KCNK9, KCNQ3, KHDRBS3, KLHL41, KSR2, LALBA, LAP3, LEP, LGMN, LIPA, LPIN1, LPL, LRP6, LTF, LY6D, LY6E, MAF1, MANSC1, MAP4K4, MAPK15, MATN2, MFGE8, MGP, MGST1, MOCS1, MROH1, MRPL32, MRPS30, MS4A8, MTMR12, MTMR3, MYO16, NALCN, NBAS, NCKAP5, NFIB, NGFR, NIPBL, NNT, NPC1, NPR3, NR4A1, NT5DC3, NT5E, NUCB2, NUP98, OCIAD2, OCLN, OLR1, OPLAH, OSMR, OXCT1, P4HA3, PAEP, PAH, PARD3, PARP12, PARP8, PCDHA13, PDE1B, PDGFRB, PHF20L1, PIK3C2G, PKD2, PLBD1, PLCE1, PLCXD3, PLEC, PLEKHA5, PPARGC1A, PPP1R16A, PRKDC, PRL, PRLR, PRNP, PTK2, PTPRO, PTRH1, RAI1, RAI14, RERG, RETREG1, RFX4, RGS22, RHPN1, RICTOR, RNF19A, RPL23A, RUNX2, SAA2, SACK1H, SCARB1, SCRIB, SCRN1, SDC2, SDR16C5, SERPINA1, SESN2, SLC15A5, SLC1A3, SLC35F6, SLC45A4, SLC8A1, SLC8A3, SLCO1A2, SLCO1B3, SLIT3, SMCO3, SOX5, SPEF2, SPOCK1, SPP1, ST3GAL1, ST8SIA1, STAT1, STAT5A, SUPT3H, SWT1, SYN3, SYT3, TBC1D1, TBCD, TDRKH, TG, TGM2, TLR4, TNFSF10, TPCN1, TRAPPC9, TSHB, TSNARE1, TSPAN32, TTC33, UGDH, UGT1A6, VIPR2, VPS13B, VPS28, ZC3H3, ZDHHC17, ZFTRAF1, ZKSCAN8, ZMYND11, ZNF16, ZNF484, ZNF696
